Source: Rummagene, which extracts columns of genes from supplementary tables. Genes are given as human symbols even where the study used another organism, and not in the table's order.

Genes (10): CCL2 CXCL10 HPRT1 IL1B IL6 NFKB1 PTGS2 TBP TNF YWHAZ
Column: CBIC-27-e70601-s001.pdf-9-official_gene_symbol

Paper: PMC13815333
